Paper: PMC11869679
Gene lists read by software from the paper's tables and supplementary files (Rummagene). Names were converted to human gene symbols, whatever the organism studied; row order is not kept.

Column: 13059_2025_3501_MOESM2_ESM.xlsx-Table_S1-gene
Genes (1874): SATB2 SNRNP70 TXN E2F3 POTEM POU2F3 OR52B6 SLC33A1 SNRPB2 DCANP1 RPS24 HSPA6 PSMB5 PSMD8 PIM2 RBM22 TFIP11 EIF2B3 RPP21 HJURP SPATA31A1 CHAF1B PUF60 PRPF38B OR52I1 ARL4C TTC1 POLR1C CASS4 DHODH TOMM22 NMD3 FAM221B GMPPB MBD6 OR4C11 RPF2 RPS29 LDHB KRTAP8-1 IDE MRPS31 WDR77 FCF1 HDAC3 ZC2HC1B OR12D3 CCNA2 COPS8 GAB4 LRRC74A DLST UBE2M INTS3 SDHC TFAM TUBGCP2 OOSP2 NAT10 TOPBP1 SRSF6 HAUS3 RPL35A RNF20 RPL10A USP17L2 LELP1 MC2R HIPK4 TLE3 TEX13A TVP23C-CDRT4 TUBA1B AIRIM PRSS54 RPA3 CTNNBL1 SCP2D1 RRN3 RPL36A EIF2B5 SART1 PSMF1 RPL24 RPS3 EIF2S1 DDX10 CCNK RUSC1 DUT FNDC8 CCT8 FLAD1 RPS5 SYS1 ARMS2 ALG14 MATN1 PHAX FNTB DDI2 CYP11B1 OTX2 ANKLE2 KRTAP11-1 EXOSC2 WDR33 FBXO5 DDX5 COX4I1 BRAF KDELR2 RBM17 KRTAP5-6 SRSF2 PHLDB1 KRI1 CCT6A PGA3 RPL22L1 NUDT21 NUF2 IARS2 GFI1 PSMC4 KAT8 HSD17B10 LSM8 KRTAP21-1 SEC61G UXS1 IMP4 GNL3 INS-IGF2 RFC3 KIR3DL3 ECHS1 VPS25 ARID1B GTF2A1L SBNO1 OR1D2 CACTIN RPL15 SUPT6H SRSF7 RAD51D TOP3A TBC1D10B TMEM202 POLR3C PPA2 MDN1 PES1 XKR7 SPC24 TRNAU1AP PAK1IP1 NPAP1 TCF7L2 WDR3 MRPS14 PRSS58 DEFB108B SRSF10 ACTL7A YBX1 PDCD7 PLET1 MED4 SRP19 DNAJA3 KRTAP10-4 PFN1 COPS2 ELL MPI RAD51 CCND1 SAP30BP NUP37 KLF4 CKAP5 OPA1 HNRNPC OR51A4 FOXA2 SPATA31F1 TTC7A OR11H6 NCAPG PSMB4 BRIX1 PSMA2 RPL36 RAD51C CFLAR RPL13 ERAP1 RNPS1 PSMC1 TAF7L GNAT2 CDC40 COPS3 CPSF2 SCFD1 RNASE12 USP28 MAF SLC23A3 MMP27 SCAP SF3B3 RRP12 FBXO42 RPL3 ABCE1 GINS4 HMGA2 OR5T1 RPP40 OR13G1 OR1C1 CSTF2 GINS2 RPL18A ACTR10 TAS2R7 OR10A2 ATP1B4 RPL21 BOP1 U2AF2 C16orf78 HNRNPA1 GABRA6 PCNP FAM24A KRTAP13-3 RPLP1 CTCF TBC1D20 USP18 AGPAT2 KRTAP12-4 NUP133 ADAM20 AAMP TRIM77 RPL11 KRTAP10-10 GAPDH GTF2H1 RPS18 OR52I2 GTF2B NAA10 RPL29 ISCU PREB SNRPE BRF1 KBTBD2 MROH9 GTF3C2 POLA2 SMR3A UTP20 SURF4 RPA2 SNRPF NFIB OR52A1 MED27 DNM2 POLR2I DDX39B SRSF9 RPL27 OR2J2 GPN3 CLP1 MCCD1 NANOS2 UTP23 SNRPD2 RBX1 MED6 KRTAP25-1 TSSK1B RANGAP1 EXOSC3 PTDSS1 UXT USP17L4 TBC1D25 COPS4 SLC38A2 OR10X1 AK2 POLR2F LDHAL6B COX15 RIOK2 OR1A1 SCN10A ZPBP NAA50 DHPS CHMP2A KLHL10 CEP78 EXOSC10 PRMT5 TUBG1 FARSB KRTAP10-9 ASCL5 CHD7 RPL31 PRR23B RPSA PMPCA ANKRD54 HOXB13 EIF3E ZC3H18 CTAGE1 CLTC MBD3L1 NUDC EIF4E RNF113A SF3B1 ERBB2 UBIAD1 DDX56 DDX47 OR4D11 SDE2 NPTN DYNC2I1 SSMEM1 LYPD4 TAS2R39 PPP2CA PSMD7 SEPHS2 PIGY EIF5A NLE1 TXNL1 ANP32D PSMD12 RPLP2 POC1B-GALNT4 RPL3L MOK CTDP1 TAAR8 ALYREF PLK1 NT5C1B-RDH14 OR6B2 GPBAR1 IFNA16 WDR43 XRCC6 SCLY RCN2 TRA2B RAB21 RPLP0 ARCN1 ARL4D YAP1 DDX55 POLR2H SLC25A47 PNLIPRP1 FEM1C SRSF1 PSMA3 MZT1 OR9Q2 CRYGA POLE PSMD11 TRAPPC2 OR7D4 MTBP SMNDC1 TGM1 GOLGA6D LILRB5 CSE1L NRDE2 SNRNP200 UQCRFS1 NUP88 PLRG1 ALG1 CENATAC RBBP6 BCL2 MYC TAF1B SLC16A1 PROP1 VN1R4 LUC7L3 CHD4 CDC37 OR8D2 RAD54L2 OR2G3 KRTAP12-3 KRTAP12-2 CRISP1 GCLC CDC7 OR5P2 OR5H6 MAPKAP1 IRF2BP2 PSME3 TNFSF12-TNFSF13 CILK1 DKC1 EIF3I CDC73 TXNL4A CWC15 VPS4A SAP18 RPL38 RPL10 WDR70 DKK1 SRCAP SF3A3 SSH1 CDK11A IMP3 INTS8 PMPCB CPSF3 SNRPB WDR12 ADSL NOP56 RPS27 OR7C2 POLD3 RELB OR1A2 P4HA3 ITPRIPL1 HSD17B12 ATR NACA OR10AG1 USP5 NEDD4L SYF2 HMGB4 ACSL4 LCE3B FLVCR1 PRPF18 RPL7L1 CDK17 UBE2L3 POU2AF3 SUPT5H RPS27A SDF2L1 ATP6V0B PGA4 EXOSC8 SNRPC C17orf58 SLC25A2 IGF1R SACM1L BUB1B FAM149B1 SART3 DHX37 SCYL1 COPZ1 OR9G1 FFAR3 GTF3C4 PHF5A RELA OR10Z1 CTRL PCDHGC3 HSPA1B CMC4 DTYMK PCNA SLC39A6 TNPO3 OR4K17 KRTAP10-7 C10orf53 EBF1 PSMA6 NOL9 IRAK1 MEF2C TRIM6-TRIM34 KREMEN1 CD46 TOP1 KRTAP10-1 MAD2L1 HAUS1 IL38 MCM5 KANSL3 SNRPA1 POP5 NUP214 SOX11 UAP1 TFAP2C UBE2I PEDS1-UBE2V1 DDX41 HYPK ZNF160 OR11G2 TEX12 RNGTT VPS4B HNF1A PTRH2 OR2AK2 RILPL2 GTF3C1 INTS9 FSCN3 ACVR1B SPDYE4 NUDCD3 PDRG1 MAK16 HNRNPA1L2 SCGB1D4 GRPEL1 ATP2A2 MDM2 GABPA OR5T2 CHEK1 MRPL38 TPT1 AMIGO3 RESP18 GTSE1 PTPRCAP MGAT4D ARHGDIA PWP2 TDP2 DYNC1I2 OR6K6 NUBP1 PHYH AVEN RNASE8 CLEC19A KRTAP9-3 CRNKL1 ACTB PSME2 SMARCA2 C1orf185 GSE1 RUNX2 KRTAP6-3 KLLN UCMA POLR2D SLC36A3 PPM1D TRMT112 FGFR3 UBE2Z RBMX TSGA13 OR56B1 LIG1 C10orf120 RBM8A NUTF2 CDK1 DHX15 DOCK5 SRRT MMS22L TEX28 MS4A5 MED28 PRR30 RTF1 CCND2 PIK3CA DTL CTBP1 TBC1D3 SMIM21 POLRMT RPL23 OR51T1 NLRP4 PGAM1 SF3A2 SNRPG SPANXN5 NPBWR2 UQCRC1 SAMD4B NUP85 ZNF296 GRWD1 OR2H1 KDELR1 PSMC3 OR5H15 RPEL1 RUVBL1 COX6B1 OR2Y1 IFNA5 TNFRSF6B CDCA8 TONSL UMOD DEFB121 POLR2G NFKB1 DEFB128 SNAPC4 OR2M5 RPL19 HYCC2 PPIH LSM11 RABGGTB CEBPZ TPD52L3 NUDT4 EIF3H PRIM2 KRAS PRDX6 PRELID1 NUP155 SRBD1 ATP6V1E1 POLR1B NT5C2 HNRNPCL1 OR5P3 NKAP RPL6 RAD21 TMEM170B RRM1 OR2L5 METTL16 SLC25A52 ATXN7 NUP205 CCT3 XBP1 DUSP5 POLR3A WDR25 PDHA1 RPS12 ANAPC5 METTL21C SRP54 LTC4S DDX42 FGF19 FDPS ARL2 TAS2R10 TBC1D21 ZC3H13 OR6B3 WRAP73 THOC3 THAP3 FAM187B TMEM258 OR10A5 NOP16 SF3B2 EIF1AX CELF6 PRKDC TUBGCP4 DDB1 GTF2H4 OR5M10 PSMD3 SLC20A1 DDOST STAT2 KIF23 ACTR6 AGPAT1 GBF1 GPR21 POLR3H TMPRSS11B CRTC3 PPWD1 LRRC30 CHM ATP5MF-PTCD1 SSRP1 TKTL2 NSA2 CIAO1 OR2M7 OR1S1 OR6A2 BPIFA3 TICRR SP110 SNAPC3 TUBB MED14 PSMC2 KRTAP26-1 RUVBL2 POU5F2 CA5A NIP7 AURKB CLTB PSMA7 CHERP PSMB3 POLE4 CYP7A1 PRPF38A CORO7-PAM16 UBL5 CYP26C1 ITSN2 ALG11 LRR1 ZBTB9 OR51A7 NDC80 SLC12A7 PUS3 THAP7 ELAC2 ARL5B SNRPA MRPL28 NIT1 DIS3 TAF6 MRGPRX2 UBQLN3 LSM5 EXOSC4 LAS1L NHP2 PSMD6 ABHD16B KRTAP9-6 KRTAP20-1 SMCHD1 DOLK IFNG SNRNP35 PTDSS2 CFHR5 LMNA RPS26 POLR2L RPL9 CCT4 HSPD1 OR4D9 SRSF8 RBMXL3 KRTAP4-5 CHURC1-FNTB GTF3A TMCO5A PSMA4 TOPAZ1 JUP RPS17 PGK1 SNAPC2 GFM1 TELO2 LSM7 SEC23B RFC2 MEPCE OR10A4 DPM2 TCERG1 EIF6 NELFB SUN5 POM121L2 PRC1 DDX20 POLR3K YARS2 GINS1 POMP TUBGCP6 POLR3B KRTAP1-4 OR2M2 POLD2 OR11L1 SACK1D DOCK2 OR4D2 TIMM23 HAPLN4 CIMIP4 POLD4 GPN1 EIF5B KRTAP10-12 GART LDB1 EIF2S3 SYCN NVL MIEN1 B3GALT4 ZNG1A SNX29 DUSP4 TTC27 GDF1 RPS15A RTCB WSB2 HSPA2 GJA9 RPS16 PDGFRA OR2T1 FZD5 TDRD3 LCE1E ISY1 KCTD4 NUS1 PATE1 RPL27A DRP2 SUPV3L1 RPL37A RPS25 DAD1 ORC6 RPS13 NSL1 WDR75 PPP5C POTEB2 LONP1 PRPF31 RBM14 XIAP SSR1 OR8B2 MSTO1 YY1 GPN2 SLC22A14 POLR2C KRTAP10-5 CTNNB1 MARS2 SLC35G3 RANBP2 CLRN2 VGF DNA2 DDX49 OR2F1 KRT83 TOP2A GTPBP4 DNAAF10 NOC4L OR2T2 MET PSMA5 RBAK FGFR1 PSMG3 OR1E1 GALK2 NUP98 RAB18 PATE3 RPL39 PHB2 PRPF40A GRHPR HDAC1 IL10RB GNAQ FOXA1 MRPL46 LRRC1 HAUS4 GTF3C5 SRD5A3 PSMD10 C16orf90 TRIAP1 PAX3 COPS5 KRTAP6-1 PCBP2 CCNG1 INTS2 ZMYND8 RPL34 IFNA7 HSPA8 BIVM-ERCC5 ABCF1 BRF2 RAN RPL36AL SNW1 FAIM ZBTB35 EIF3B SSBP1 GINS3 KRTAP9-9 TXNDC8 PCBP1 PNKP SLC30A9 KRTAP10-6 KRTAP9-4 SNRPD3 TBX3 ZBTB48 RPL26 PRPF4 EAF2 KRTAP13-1 PP2D1 POLE3 TAS2R40 SF1 PSMD4 UTP15 CLNS1A ISG15 VARS2 CCT2 RPS2 RPS28 OR1L6 ABCB7 RPL7 FLI1 PRPF6 SNTN PSMB2 TUFM STAG1 SF3B5 CNR1 TFRC SLC5A3 DDX46 TRIM39-RPP21 MVK FAR1 IGBP1 MCM3AP PRSS48 ZMAT5 GTF2E2 CDC45 GPR42 RPS27L PGA5 POLR3F CTDNEP1 TRAPPC1 ZDHHC17 UBE2N CENPM OR51D1 GEMIN5 PSMB7 TMCO2 USP39 HSPA1L WDR73 CENPN CIMAP1A ERH PARD6B MAGEB5 TMEM164 COX5B KCNK12 SUPT16H MSANTD3 INTS4 CHAF1A OR51V1 ERCC3 SLC25A43 XPO1 OR11A1 NUTM2A RFC4 ACTR2 STEEP1 LIPM TIMM10 EIF5 TEKT4 RPS20 ZEB1 GPR31 TRRAP LRRD1 DEFB110 RPS6 TUBGCP3 NPHS2 PIK3CB DNAAF19 ANAPC2 HNRNPK SRSF5 SMAD7 TPPP2 DDX51 KCNA6 DHX38 CFL1 GLYR1 RRM2B TTI2 PPP2R1A ZIM3 TSLIG1 SLC22A6 IFNA4 ERICH6B PKD2L2 THOC1 MED18 PSMB1 SRSF4 MTX1 TSEN2 OR10K2 DUSP9 BANF2 KRTAP4-4 SPDL1 RPAP1 EIF3G PSAT1 LSM6 CCT7 IRF2 XPNPEP1 RPS8 RPL12 NPFF PSMB6 DPAGT1 DMAP1 PQBP1 COQ4 ANAPC1 LSM2 COPS6 IRGC MAML2 PARPBP CMPK1 EEF2 FSCB OR4L1 DERL1 XAB2 DNTTIP2 OR56A4 OR52E8 OR5V1 PRPF8 HSPE1 ADAM30 KLHDC3 NOL10 OR2S2 RRS1 BNC2 CSNK1A1L TEX35 TP53 KPNB1 TBCE SRRM1 GUK1 WRN OR1N2 LSG1 RPL4 ZSWIM7 AFG3L2 CPSF4 DHDDS MCM2 TAAR9 DHRS1 GGPS1 RPL14 HYKK TAAR2 MRPL18 MRPL4 FARS2 ZEB2 PSMC5 TMEM225 ERBB3 ZNF20 OR2W1 CDK7 UPF1 LRRC57 KRTAP27-1 COX11 POLR2E CSTF3 CDC20 TPX2 PABPC1L2A MYLIP OR2L3 HNRNPM ESPL1 KRTAP9-1 DHX8 SLC25A28 USP17L3 CINP CDK6 IKBKG SDAD1 COX10 TRAPPC8 VDAC2 OR14C36 TBL3 SKIC2 EIF2AK4 OR5W2 EFTUD2 SRSF3 SQSTM1 ATP6V0D1 ZNF324 UBE2Q1 TMEM201 OR1D5 TSG101 IFNA17 OR5C1 LY75-CD302 KRR1 OGDH TTI1 AQR RCL1 ANKRD66 RPA4 RPS23 SLC13A1 STRN FAM47B RUNX1T1 BOD1L2 VCP PRKAA1 TOMM40 RPP38 POLD1 RASA2 RNASEH2C RPL8 PSMB9 PTTG2 OR1G1 TBCD UPF2 STAT3 MYB ANKRD60 MICU1 PSMD13 RPL7A SOS1 LARS2 DNAJC1 PIP5K1B NEDD8 OR4K14 MYBBP1A TRA2A PSMB8 BEND2 TAS2R9 CWC22 CENPA POLE2 TLR9 NCOA4 MCL1 FBXL5 EIF2B4 HAUS5 OR2G2 CNOT3 RFC5 RPL10L CDC5L TEKT1 LSM12 WDR74 RAF1 RNASEH1 DBP CENPK DEFB116 OR4K15 TBC1D28 MRPS34 ARIH1 SPRING1 USPL1 PAX7 DYNC1H1 TUBA1C C1QTNF9 GCM2 AP2S1 MPHOSPH10 TPR FAM9A ATP6V1A DDX18 PRB4 CDC27 SLC22A24 BUB3 COPB2 MTG2 SPO11 AFG2B ME1 ZNF177 RPS11 SEC16B OSGEP PSME1 PGGT1B UBL4A PPP3R2 FAM47A SNAP29 RPA1 ECD DMXL1 GOLGA6B IRS1 RIOK1 POLR1F PAM16 SMU1 ZNF728 DDX27 PPIE PDZD9 CDC123 TES FARSA NPLOC4 SS18L2 EML4 HRAS OR2D2 KIN KRTAP19-2 YRDC PABPC1 LRP8 TP73 EEF1A1 MED30 DEFB125 MFAP1 HPS5 BIRC6 CCDC185 SEBOX SPI1 RPS14 ZBTB38 HEATR1 OR5A1 PRIM1 NAA38 TMPRSS12 MAGEB18 GRM6 TUBB4B GOLGA6A PRMT1 DEFB112 LIFR PRAMEF6 RNASE9 PAPOLA WEE1 BIRC5 TEKTL1 CATSPER4 SPOCK3 C7orf25 UBA52 KRTAP10-11 FBXO36 PCID2 TMEM240 KLK15 BCL6 PARN HSPA1A OR6V1 RPS21 TCP1 ATP6V0C FOXR1 TSPAN16 PAFAH1B1 MTFMT NABP2 DNAJC25-GNG10 OR52H1 MAGOH SFPQ SSU72 PRR23C OR52L1 SEC23A SNRNP27 IFNA10 EIF1 OR13D1 BCR RHO NOP9 EFR3A KRTAP22-1 IL36A RPL23A BMP15 EXOSC6 ISY1-RAB43 TBC1D3I BYSL MRPS24 RPN2 SMC3 PSMB11 GARIN3 CYCS RALY POP1 CMTR1 OR2T11 PLAGL2 CDC16 RPS4X CXCR5 HNRNPU MCM3 ZNF207 TNP2 RPL5 RRP1 SPATS1 DEFB118 SERF2 STAT5B PDS5A CXorf66 RDH10 ELF4 ZCCHC13 C11orf24 OPN1LW TBC1D3G PPP2R2D RPL32 HES1 FEN1 UBA1 OR2T4 NKX1-1 SMC4 CDK9 LSM4 FAHD1 RFC1 OR51S1 NOP58 RPL26L1 KRTAP6-2 KIF5A PSMD14 DNMT1 KRTAP10-8 MCHR2 USP17L10 RPS19 UMPS IRF9 OR1I1 KRTAP19-6 ISG20L2 FAU SPPL2C AHCY PSMB10 GMPS ANAPC4 TAS2R16 DCTN5 GAB1 MCM4 PAICS PSMD2 PRPF19 PPP1CB ALG12 OR2B2 MCM6 SMC1A ITPA PABPN1 DDX23 HSPA9 CYP11B2 SOX2 MRAP CENPC POLR1A SF3A1 SKP1 EIF3A SPC25 ROMO1 SNRNP25 OR52K2 IQCF2 OR51A2 POLA1 CDC6 GOLGA6C MRPL53 ITGB5 NUP93 CSHL1 OR2T35 MRPL13 OR52W1 MFRP RPS3A MED11 RPS15 SNAPC1 OR52B2 EIF2S2 TMEM95 PPCDC TAAR5 SRFBP1 EIF2B1 PSMA8 GML RAB4A DNLZ DDX21 PDE8A UBTF TANGO6 CUL4B CIMIP6 SKIC3 RPL35 RCC1 MASTL OR4D1 DEFB127 NPB GPS1 DBR1 BATF3 PAPOLB OR8U3 LPGAT1 ZNF709 TAS2R50 RAE1 SYVN1 DUSP1 OR5L2 PRKAB2 RNF139 NUTM2B PPIL1 BANF1 DHX16 LIAS RARS2 GPR151 ZNF521 NRAS SCFD2 CD300LG MCM7 TSR1 ZMAT2 THOC2 ETF1 NSF SPACA1 SF3B6 SMC2 SPINT3 UBB CEBPA PEX12 POLR2A PRH2 MUSTN1 GAR1 RPL18 RAB34 ANKH RSL24D1 NEDD8-MDP1 OR2L8 SLC4A1AP RACGAP1 PAK2 U2SURP PISD ERCC2 SLC22A13 PHB1 SAMM50 KRTAP4-11 CENPW CAP1 ALDH18A1 PRR7 SEH1L DNAAF6 HNRNPA3 SLC4A8 BPNT2 KRTAP10-2 OR52R1 OR10G3 DNAJB7 BAMBI POLR2B CYLC2 HCFC1 MAGOHB SARS2 CDIN1 SPAM1 CCNH RHEB OR2D3 CCT5 SEL1L2 CPSF1 OR5I1 LCE4A TSR2 TUBA1A OGT PSMA1 RPL37 TAS2R13 PPIL2 DHX9 BUD31 IPO13 KIF11 PSMD1 CTR9 CPLX3 KRTAP19-4 FTSJ3 PRPF3 FNTA RPS10 RNASEH2B CRTC2 GEMIN2 RPS9 G6PC2 OR1B1 MMAB EIF3F TAS1R2 HEPN1 GTF2E1 PRPS1L1 ALG2 OVCA2 MAPK6 SNRNP40 PRR23A RSL1D1 NCBP2 MKRN2OS NAPA ACIN1 SYMPK GP1BB TIMM44 DHX33 USP50 COPB1 GARIN6 KRTAP15-1 RFK ELF3 EIF2B2 GEMIN8 NDUFA13 NAMPT PPA1 NRN1L HNRNPL COPA OR10H3 NMT1 NXF1 TBC1D3H OR10H5 NAPG RPS7 PRPS2 KRTAP10-3 FAM170B POU2AF2 DIMT1 NMNAT1 CDT1 DLL1 DNM1 MED31 TEDDM1 OR4D10 TMOD4 IL6ST C22orf31 PFDN2 BPTF NOL11 RPGRIP1 RHOF NOL6 SF3B4 SIRT7 PRKACG SLU7 HIPK3 CPD IQGAP1 NEDD1 CYP4A22 BTBD18 INCENP RAB23 VWA3B TAS2R41 TP63 COPE DLX1 CCL27 NR3C1 LSM3 KICS2 NUP160 USP29 LEP DAOA OR7A17 RBM25 CHKA VGLL3 EIF3D PTPN23 CCDC12 BCAS2 TUT1 CHMP6 UROS XPR1 CDK4 RPL28 CTAGE6 SKP2 CETN1 YIPF7 OR10H2 EXOSC7 MDM4 HOXC10 ACOX1 NOP2 OR2T27 SLC35B1 RXRA ZNF138 APOC4 ACTL6A PGAM4 PSMC6 LRTM3 SEC24C WBP11 PPAN MRPL43 TRMT5 PKMYT1 VPS28 MED20 STXBP3 PRPF40B RPL13A KRTAP13-4 RRM2 NIFK POM121L12 TSSK2 BCL2L2-PABPN1 TRAPPC3 OR52M1 SAE1 POLR2K KCNK4 IFT25 RNASEH2A ARHGEF2 TIMM13 PMF1-BGLAP VSTM2L CCNE1 NDUFC2-KCTD14 THOP1 JMJD1C TOMM6 L3MBTL1 NLRP8 GFUS MED12 DNAJC9 COA5 GTF2A2 OR4K13 INTS1 CTPS1 RPL30 EIF4A3 SLC35G5 TRAPPC11 EXD1 KRTAP24-1 SNRPD1 PSME4 ZFR CDC23 SEC13 FOXD4L3 SNAI2 ILF3 DDX54 HUWE1 PATE4 PPAT KANSL2 FECH ASB17 SKIC8 GFRAL ATP6V1D HINFP ZNF574 HAUS7 NCBP1 FSBP ACTRT1 DLG5 SON UROD THOC5 SPTSSA RPL22 GSPT1 OR2T5 MRPL45 DDI1 PPP4C TBC1D3F NUP54 ATP6V1B2 KRTAP19-7 CCT8L2 ADTRP ASB10 LRIT1 LZIC OR4C3 DONSON MAGEH1 TCF3 PPP1R42 OR5M1 SMARCAL1 NRF1 VTA1 OR1S2 DGCR8

Column: 13059_2025_3501_MOESM2_ESM.xlsx-Table_S4-GeneA
Genes (215): EMC4 PIK3CD MAP3K4 METAP2 GAPDH TTC7A ARID1A FGFR2 GEMIN2 DSN1 CARM1 CAMK2G PTK6 IMPDH1 ME1 DHODH TLK1 ARIH1 IGF1R RHPN1 IDE DNAJC6 CEP152 SEPHS1 MFAP1 MRPL13 FIP1L1 ABL1 BRCA2 CDK4 UPF3A ALKBH4 PTEN BRAF DYNC1LI1 CASP8 INTS5 CCNE1 MAP2K7 ASF1A COPS2 DDR2 EPHB2 CDH1 HMGA1 BRD2 CENPM NT5M CHD1 AXL ALDOA ARFGEF1 MED23 NF2 FNTA EIF3H PITRM1 APEX1 HMGCR CDC25B DCTN2 EPHA2 PRKAA1 IDH3B RANBP17 CDKN2A CDKN1A SKA3 ATP6V1G1 DDR1 ERBB3 TP53 ALAD BCL2L1 CDK5 CDK8 PARP2 PRKAR1A SCYL1 BCL2L2 PTPRJ RBBP8 GOT1 BOD1L1 MED1 NUBP1 FH GRB2 RPS6KB1 MAP3K10 PRODH ERBB2 DCXR BIRC5 ILK COG3 CHEK1 PPP1CC EP300 PRSS8 NF1 SMARCA2 MMP14 SCO1 FDPS MAP2K1 DHX37 INPP1 JAK2 ADA NOP58 CAMK1D MTOR PIM1 AKT2 MAPK3 ENO3 NPR2 CDK9 RUNX1 DNMT1 NPEPPS ACVR1 ROR1 CSK PTTG1 VPS4A CKAP5 GATA3 METTL17 AKT1 ASCC3 CEP63 COPS5 MRPL22 XYLT1 ELP4 FGFR3 TNFAIP3 PIK3C2B MAP2K2 EGFR EPHB4 ALDOC NAGK MASTL AGPAT1 PIK3CB GEMIN4 PFKP CAPZB KMT2D CTNNBL1 SMC5 LARS2 SMAD4 CSNK1G2 BCAT2 DOT1L NAMPT PIK3CA KMT2A NUP43 YIF1A BAP1 MST1R WEE1 DMPK CCNK EHMT2 GPI BUB1B MAPK12 MAPKAPK2 FBXW7 CDC25A APC LIG1 TALDO1 GCFC2 MAPK8IP1 BCL2A1 EMC2 BSG EXOSC2 RRAGC AKT3 GALK1 MET GOLT1B RB1 KEAP1 PSMD1 MAP3K8 CIT MCL1 PRKCZ HK1 HSP90AA1 PAFAH1B1 PFKM RRM2 ATM PARP1 DAGLA NOL9 DYNLT1 HDAC2 BRD4 NUP54 MAP2K5 CDS1 BCKDK SMARCA4 PIK3R1

Column: 13059_2025_3501_MOESM2_ESM.xlsx-Table_S4-GeneB
Genes (404): C16orf78 NRF1 DDX55 TKT PPP2R1A DEFB129 ERBB2 DEFB123 ILK BCL2L1 SLC22A12 ASF1B FDPS FGFR3 UBE2S RPLP1 SLC22A6 PFKFB1 VHL BPIFA3 SRP19 DRD3 RHPN2 LYZL6 MTOR PRKCE SNRPF CCT8L2 CD81 HSPA5 CDC25A BRCA2 XIAP COPS5 PKM HTT FGFR2 TTC7B RPL36A RPS15A TK1 TOP1 PNMT IDH3G MAP3K4 DNMT1 RNASE9 MUS81 NPR1 GTF2H4 POLQ TYK2 PIK3C2B TCP1 NHEJ1 MED30 FEN1 CMPK1 ZFAND3 IL3 RPS6KB1 SMO PTTG1 SRRM2 PTP4A3 POLR3H MFAP1 PRPF38B ABCC10 NR5A1 PTPRJ NAA10 BCL2 CENPK TLK2 NOS2 MRPL19 DPAGT1 AKT2 ZWINT CARM1 OXT NUTF2 UBQLN3 NDUFB1 MAP3K3 PC HMGA1 PRSS8 NPHS2 PRKAA1 VN1R4 HDGFL1 SLC5A5 TIMELESS TPD52L3 TXN SETD2 THOC3 RBBP5 BORA SKP2 TSLIG3B PIK3CD MAP2K2 MAPKAPK2 ARID1B PDHX RPL4 LSM2 FEZF2 NPR2 PSMC6 TRAIP INPP1 IL25 LARS2 UMOD SRC RPL12 ACLY MED23 ZNHIT6 GEMIN4 DCXR TBC1D21 MED14 CEP63 GML FBXW7 LONP1 KMT2B NAMPT PTK6 RRAGD MAP3K10 UQCRFS1 RAE1 RPS6KA2 GFI1B BUB1B PKLR ELP5 NTRK1 RUNX1 PPP1CC IFNA14 TRA2B PARP1 STAG3 GARIN3 ALAD DDX19A XRN2 ACTL9 MAP2K7 COXFA4 PLK1 SS18L2 MRPS21 WSB2 MASTL LRIT1 PIK3R1 WEE1 TIPIN TYMS APEX1 KSR1 PIM2 SKA3 LIG1 MAEA MYC SPO11 MET NMS EIF3I PAFAH1B1 LRR1 POLR3K BUB3 CDA PGD MED24 SPHK1 MCM5 PMPCB VEZT EHMT2 RAD21 KDM5C FLT3 CAMK2G SLC16A8 IFNA16 XPO1 FABP4 KRTAP13-4 MC2R HDAC2 SKIC8 ZNF574 IGF1R TAAR2 DYNC1LI2 TSEN54 POMC BCL2L10 ATM SEPHS2 HUS1 ABCB1 POLR2D MRPL34 PIK3CB MMP25 PLA2G2E GAPDH LIM2 PIK3CG NOP56 HDAC6 SEPSECS MST1R CKM ACTR2 UPF3B ELL MAP2K1 GPR31 PRKCZ PDK2 PRKAR1A RNASE12 SUN5 IMP4 RPIA ATR XYLT2 DAGLB LEO1 EIF4G2 CIT BCL2L2 CENPM POM121L12 RPS6KA4 KRT26 YTHDC1 CHEK1 GRB2 PCNA SCO2 NANOGNB CDK12 HCK ADSL NAE1 UTP3 UBE2J2 TMCO6 CDK9 PTPRZ1 SMAD4 EEF2 PARP2 DYNLT3 BRAF DOT1L CTC1 TAS1R2 NPVF SNAPC1 RRM1 PAXBP1 ARFGEF2 GPX1 OTX2 MBTPS2 ANAPC4 P2RY6 CD22 ACVR1 BRD4 BRCA1 PIM1 POLR1B ZMAT5 RELA TXNDC8 TEN1 GAK NSL1 UBA2 IL17A GLT6D1 PRODH RPL13 PDGFRA IMPDH1 FN3K SMARCB1 NUP50 LIAS PTGIR CDK1 COXFA4L2 KIF2B HTR3D SSU72 SRP14 PELO SLC2A7 TAF2 UBE2C HSP90AA1 DDX51 SLC29A2 PRKCD RPL10A LTC4S CDS2 TPSAB1 GNPAT WDR7 EGFR SMARCA4 GMPS PMF1 CYP4F12 VPS4A PNN RESP18 PDCD7 DEFB118 NUP133 TSPO INTS9 LCK OPA1 GPI MMP27 RPL31 HDAC1 RPE VN1R2 HMGCS1 MAPK3 CDK2 RANGAP1 PRKCA ITPA ADAM30 MS4A5 CYLC2 TAAR6 NUDCD3 PIK3CA XPO7 MCL1 SLC29A1 NOB1 NOP58 SLC28A1 HMGCR RPP21 NRAS MASP2 SPHK2 RAD51B SLC16A5 NUP85 NAGK ERBB4 SPACA1 CFHR5 DHX37 RAD9A DCK SRSF7 RPL10 RRM2 PGK1 STMN1 NUDC SLC7A13 CHRNB3 BIRC5 ASB17 MTBP FNTA KCNK18 UCK2 GRPEL1 PGAM1 FTSJ3 POLR2L VPS72 SCN10A CRCP TUBB MDH2 MAPK1

Column: 13059_2025_3501_MOESM2_ESM.xlsx-Table_S6-oxphos_gene
Genes (97): NDUFB11 TEFM CCNB1 FXN COX4I1 COX8C NDUFB4 C2orf69 SLC25A33 NDUFS4 UQCRQ NDUFA12 NDUFS5 NDUFS7 PPIF PARK7 COX6A1 NDUFV1 NDUFC1 NDUFB3 COX5B CYCS UQCR11 NDUFA5 NDUFB5 COX7A2L GHITM COX6B1 DNAJC15 NDUFS8 NDUFAB1 CHCHD10 NDUFAF1 CHCHD2 NDUFA1 NDUFS2 NDUFB10 CDK1 COX15 SDHB COA6 NDUFB2 PINK1 SHMT2 NDUFC2 NDUFA10 ABCD1 NDUFA6 NDUFA7 COXFA4 UQCRC1 NDUFA8 COX4I2 DLD COX5A NDUFB6 ATP7A SDHAF2 COX6A2 NDUFA13 DNAJC30 UQCRB UQCC2 NDUFB7 SDHC STOML2 NDUFV2 NDUFA9 MSH2 NDUFB9 SLC25A51 UQCRFS1 NDUFV3 MLXIPL NDUFS3 COX7C COX7B COQ9 NDUFA3 VCP UQCC3 PDE12 SDHD COX6C NDUFA2 NDUFA11 COX8A NDUFB1 COX7A2 CYC1 UQCRC2 ISCU RHOA SDHA AK4 NDUFS1 NDUFB8

Column: 13059_2025_3501_MOESM2_ESM.xlsx-Table_S7-target1
Genes (764): SLC24A4 CBR1 BTNL8 RSBN1 RIGI TRIM63 BEX2 AADACL3 SIPA1 KLF7 RAB20 STEAP1 ANP32B PPARA ZNF552 COL4A2 MBOAT1 CPNE1 PTGR1 RALGDS APOBEC3B SERPINB6 PXN ORMDL1 PBX2 ZNF503 SH3RF1 KLHL26 SERINC1 FOXK1 PPM1B SLC37A1 SLC25A23 ZNF548 PDLIM1 CDK19 WSB1 QSOX1 CPLX2 PIK3R2 REEP6 FSCN2 PABPC1L ZNF510 SLC35D1 ANP32A CYP11B2 ZNF232 ID2 AP3S1 MYL12A ZNF529 WNT3A RNF38 KCNS3 WNT8B PPP2R5B ACAA2 SLC7A7 SLC6A6 ZNF24 FGFR1 ELOVL1 ZNF322 EPHB2 ARL4A DNAH7 PLAAT2 ZNF180 HMGN1 ANXA1 DIPK1A DSCAML1 SLC9B2 BIRC3 TANC2 GNB3 ZNF248 RAB30 SERPINE1 ALG10 ENOX2 SBF1 FRS2 ZNF780A RAB22A BTG1 DPP4 TNFRSF10B DAAM2 CAPG RYBP NQO1 RGS19 WIPF1 IGFBP4 DHRS4L2 ZSCAN31 TPM2 MINK1 FOSB MAN1A1 ABHD17A ORMDL2 SLC18A2 MYB ZNF430 PTPN11 ZNF268 EMP1 ZNF383 IGFBP2 MED13L COL1A2 GALNS CLDN3 ZNF26 CRELD1 ZNF493 SLC38A5 ECHDC2 FUNDC1 SDC2 ANXA5 PTP4A1 MAP1LC3A SNX33 FNDC3A PBX1 AJUBA ACAD8 AADAC ZKSCAN4 CLDN1 TRIM68 IFFO1 CCDC85B RBMS1 ZNF141 C2CD4B ZNF101 RAB39B DNASE1 VPS4B WIPI2 ZNF37A CNPY3 ST3GAL3 MAFF TAP1 ENDOG SFMBT2 SH3BGRL2 ALDH1L1 TSPAN15 METTL6 KCTD17 MTF2 CHCHD10 SULF2 ZNF468 CDIP1 FYN RHOD ZNF195 APOL1 HTN3 KLHL15 CHP1 MICA COL1A1 VDAC2 PFKL CSNK2A1 MEF2A ZNF772 ZNF48 GNB1 ARID3A MTNR1B ARFGEF1 LMBR1 RFFL PPP2R3A SLC25A15 TSPYL1 ARSA AP1S1 ACTA2 ZNF107 TCEAL3 GSTM2 ZNF254 TP73 IFT27 RNASE3 ZNF500 TNRC6A MRAS ZNF600 RNF144B ZNF394 SERTAD1 SCMH1 ZNF16 MT1F ISOC1 CALM1 ZSCAN30 SLC27A1 KIF13B IRF2BP1 HYAL2 TRIM21 ZNF432 FZD2 MIEF1 TPD52 ZNF480 APOBEC3C PLEKHF1 ABHD16A SDSL AKR1A1 TNFAIP8 ZNF506 DLAT DUSP1 MAOB KDELR2 AP1S2 IRF2BP2 RRAGC SH2B1 ZNF175 PTBP2 FAM168A ZDHHC13 ELK3 FZD6 ETV1 ZNF337 COX7A2 ZNF343 VPS37B AKR1C1 ZNF250 E2F1 CDKN2A CTDSP1 MTARC1 DLG1 FLYWCH1 PLOD1 ZNF329 MMP1 SLC12A6 ZC3H7A PHOX2B GPRC5B REG1B ZNF317 RAB10 MPST FOXJ2 ADAM15 ZNF736 EHD1 STX12 PPIB HIVEP2 ZSCAN25 SCAMP2 GDI2 ZKSCAN1 CD63 ABLIM1 MAGI1 LYPLA1 IFIT1 LRP12 RLN2 CA11 ZNF614 CSNK1D CERS5 TIA1 ZNF514 A2M ZNF397 SNTB1 TMEM9 SNTA1 HSPB1 CD81 SH3GLB1 ZNF34 HIPK1 METTL21A DNAJB2 ZFAND2A DEGS2 S100A4 CEBPB HSBP1 RAB4A NAT2 ZNF354A CASP1 GALNT12 MAL2 ZNF320 IFI27 SAP30 TRIM11 ABCB10 ZNF10 HSD17B12 WIPI1 SPRY1 ZNF124 ZNF429 GNB2 EVA1A ZNF766 PLEKHA3 RGS2 MAPK1 ZMIZ1 ZNF551 SMOC2 KIF3B BEX1 FERMT1 TBC1D8B GPRC5A INSIG1 NAB1 PDE7B UBTD2 GADD45A GNG12 PCGF3 RAB17 KHDRBS1 POFUT3 ABCB8 GSTO1 DYNLT3 ZNF605 FCGR3B PIK3R1 S100A10 ZHX1 CHST11 BRWD3 LRCH1 ABHD14A ADAMTS16 ZNF688 ZNF419 PLXNB2 ZNF606 ZNF7 ATF1 IFI27L1 APOBEC3F CYB561A3 ACAT2 CHML PLEKHB1 PITPNA SUCLA2 HOXA5 ZNF184 SPRED2 ZNF586 SORCS3 B3GNT2 SPIN3 CAMK2N2 CSNK1G2 CHPF2 ZSCAN16 SPRR1B LCAT DRAM1 TPD52L1 SEPTIN10 PRDX3 BICD1 ZNF629 ZBTB12 TRIM39 CDK16 ARL8A ROPN1B ZKSCAN8 TGIF2LY SLC25A39 ZNF239 AK2 CELSR1 ZNF675 ZFP1 PHC1 TRPC5 KRT17 EIF4EBP2 KDM6A SLC35A1 CACNA2D4 PPP3CB CDK10 TRIM22 RING1 DNAJA2 MYL12B CALM3 SH3BGRL MOB3A SPIRE1 PAFAH1B3 STARD3 RDH13 ZNF146 LEFTY2 BMI1 ZNF420 ANKRD28 PHC2 FAM117A KDELR1 LIMK1 ZNF121 DHRS3 ZNF525 ZNF160 ATG4C RXRA ID1 VDAC1 TSC22D1 UCHL1 EXOC6B FNIP1 MDFI IFIT2 AMOTL1 KRT10 GNG10 PARP2 GNG2 SLC25A24 ZNF35 MAN2A2 EPHA2 ZMYM4 STAM2 KCNK13 NUAK1 ZNF266 GBP1 ELANE NSG2 EFNA1 TRIM5 ZNF283 FTH1 PPP2R5C PHLDA1 TMEM184A DYRK1B GSK3A SIPA1L2 SLC38A1 RNF185 TRIM38 ZNF79 ZNF559 TUBB2A ACAD10 ZNF431 S100A13 ARSD STK17A NME1 GK PACS1 LRP5 TPM1 ZSCAN29 TMEM50A TAS2R40 EZH1 CFL2 MCTP1 SLC29A2 NACC1 REEP3 DNAJB1 ARMC10 TGFB1 BCL7A MAGT1 ZSCAN21 ZNF440 MYO1F ZNF251 FOS APLP1 ZNF423 SLC25A20 BCKDHB NFIB ZNF695 RHOBTB2 COL16A1 ORAI2 WNT5A LHX4 SALL3 RGS7 OAZ1 ZNF189 AGAP1 IFITM2 ME1 ACADM ZNF23 ST3GAL1 RAB12 ZNF41 CDKN2C YWHAB RHOF YWHAH TMEM167A CNOT7 MAP4K4 ZNF714 ARL3 AMELX ARHGAP17 KCNJ10 CD2AP GALNT2 ZNF45 MAP2K4 ARF6 E2F7 FUT2 HMGCLL1 SH3BGR SERPINB1 ZNF517 SCX UBE2E2 ZNF3 NXPH2 ARHGEF19 SLC9A4 ABCB9 ARL1 SP1 ZNF577 ZNF519 MZT2A SNX1 CABP7 ZNF85 STMN1 ZXDB ERGIC2 CLDN8 WBP1 CDR2 ANTXR1 TVP23B ARHGEF9 ZNF530 ZNF74 ELK1 SP100 HES1 KLHL36 CRABP2 PPP6R1 PSME1 LZTS2 ZDHHC14 TNFRSF10A LPCAT2 RAB35 CEP170 ZNF566 L3MBTL1 GPR107 SLC2A6 EPCAM BRD7 ZNF304 USP20 ZNF155 ALDH3A2 LPCAT1 RHD ARSG ASF1A PLCL2 ARHGEF3 MAFG SLC41A1 ING1 SIAH2 ITGB1 ZNF461 GSN HOXA3 ZFP30 ZNF264 PTPRK OSGIN1 ZNF449 DHRS13 IDH1 HDAC1 ZNF169 HECW2 PLIN2 GALNT1 HDGF MSRB2 CRTC1 SAR1A S100A2 RARA SIPA1L1 ZNF227 TIMP1 ATXN3 CYB561D1 UBE2E1 SYP APBB2 SIK2 S100A11 ZNF691 CNOT8 EPHA1 MLLT3 ZNF263 KATNAL1 BNIP3 FGFR3 CARD16 KRT15 FBXO44 SNCA ASB14 ZNF669 PDP1 ZNF267 CHD6 CAPZA2 CRYAB SFXN2 CMTM4 RAB43 ZNF616 PSEN2 GLB1L3 RAB21 ZNF436 PPP2R5A CASP3 CADM1 SLC29A1 ZNF678 SPIN1 S100A1 EFNB2 ZNF273 ARMCX2 ZNF226 ZNF738 JOSD1 TOR1AIP1 ZNF589 ZNF17 RTP2 DHRS2 C1R TWF1 SKI AKR1C2 KCNB2 IFIT3 BCL7B CA12 ERGIC1 ETV4 ZNF286A SERINC2 MAGEA3 STX1A E2F2 TMEM120A ZNF213 USP25 ELF1 LFNG RABEP1 CHIC2 ZNF140 PCBD1 ZNF134 CRMP1 GORASP1 MAP3K5 GALNT10 CSNK1G1 ZNF83 ZNF331 DENND4A PPM1A IGFBP3 SLC25A28 GRINA PRR5 KLHL5 ZNF28 ATP9A REEP2 IGFBP5 ACYP1 RAP2A ZNF133 GLA CHRNA5 ABTB2 HMGB1 DTX2 ZFP90 RAB13 FAM3A ARG1 IGFBP7 GNA11 ZNF182 RAC2 ANXA11 SPPL2A MAPK12 ZNF138 RAB15 GALNT11 ANXA2 CYB5R2 RAB32 LYN PCGF1 REEP5 PDE8B

Column: 13059_2025_3501_MOESM2_ESM.xlsx-Table_S7-target2
Genes (796): PHC3 EXOG PLCL1 RARG SPRR1A LEFTY1 ORMDL2 SDS SLC25A20 ZNF7 ZNF79 TRIM39 ZNF304 ZNF606 MAN1A2 E2F2 DRAM2 DNAJB6 TMEM184B SLC38A6 CLDN7 EVA1B TIAL1 PLXND1 SIAH1 CNPY4 CYB561D2 ANXA11 SLC25A40 ZNF92 WNT8A REG1A SUCLG2 SH3RF2 MAGI3 RNF5 PCBD2 BRD9 ZNF616 ZNF331 ALDH1L2 ZNF768 RAB39A ZNF566 CPNE8 RAB30 PDE7A SLC35A2 ZNF420 ADAMTS18 AMELY ZNF317 S100A6 RAB13 ZNF169 TVP23C CYP11B1 EHD4 EXOC6 RGS20 SERPINB8 ZNF234 RAB17 VCPKMT PTBP3 KCTD5 FSCN1 SH3BP1 YAF2 PLEKHB2 ZNF814 ZNF776 ALDH3B1 SIPA1L3 ZNF85 ZNF436 ZNF772 RAC3 ST3GAL5 MAPK13 MCTP2 POFUT4 PAFAH1B2 SLC12A7 PSME2 NAT1 PDLIM4 WIPI1 REEP5 MEF2C FAM3C PPM1B TSPAN33 GPRC5B CSNK2A2 ABHD17B GALNTL6 SCIN IFIT3 ZSCAN30 PLA2G15 DMTN TNFRSF10B PRTN3 AMOTL2 LIMD1 SLC18A1 SH3KBP1 ZNF611 TSPYL4 GK5 ADAM19 ZDHHC18 ZNF74 KDELR3 NFIC ETV4 KCNK12 ZNF548 ZNF841 MIEF2 ZNF749 CALN1 IFIH1 ZNF329 ZNF189 KCNB1 MAN2A1 CA12 AKR1C3 PLEKHA8 LRCH3 TWF2 GNB4 FGFR4 DNAJB5 SERINC2 NACC2 SLC6A8 CDK18 SP140L CHPF C2CD4A SH2B3 GBP2 SNTB1 LRCH4 HMGN3 MED13 BTNL3 TMEM167B SERINC5 IFFO2 HMGB2 ARMCX3 S100A13 ZNF544 IGFBP4 KLHL8 ARL3 FUNDC2 DHRS4 PPP2R5D REEP3 PTPN6 CHST12 SLC25A29 ZBTB6 OSGIN2 CASP1 TPM2 ZNF816 SFMBT1 CHM FCGR3A CA2 COL5A1 PPP2R3B PSEN1 CYB5R3 S100A14 ZNF232 ZNF599 CETN3 RXRB NAGA LZTS3 TNFRSF10D KAZALD1 PHF19 RAB9A KRT19 TPD52L2 ZNF394 ZNF226 PPARG ZNF672 SULF1 MICB TRIM21 MAFG ZNF222 ZNF432 AK4 YES1 ZHX2 FNDC3B LIMK2 FBXO6 PHLDA3 GNAQ MDFIC FNIP2 RAB31 CTDSP2 EPHB2 ACTG1 WSB2 LYN UBE2E2 ZNF283 ZNF268 SPATA13 PLOD2 ZNF213 RDH13 ZNF480 RGS6 PPP3CC SERINC3 PBX4 ACYP2 CHCHD2 MAOA WNT5B RFNG COL4A2 SH3GLB2 PARP3 EFNA4 ASB15 SLC7A6 ZNF529 ZNF227 CADM4 DLG3 ZNF77 SH3BGRL2 COL4A5 ZNF41 SLC24A3 PHIP TMEM120B KLHL36 GALNT11 IRF2BP2 RHOF ROPN1 ZNF121 ANXA5 ZNF182 MAFK CDKN2B CLDN3 PBX2 KLF6 E2F8 SALL1 BEX2 MSRB3 FOSL2 RDH14 ZNF785 ZNF765 ANXA2 VPS37C SLC9B1 PFKM ZNF251 CSNK1G3 REEP6 CLDN17 SLC25A24 ZNF429 SLC29A2 ARID3B ZNF440 GALNS RABEP2 CELSR2 AKR1B1 ACADSB DPYSL3 STEAP3 L3MBTL3 ZNF519 PLEKHF2 WTIP ZNF875 MAGEA6 EIF4EBP3 RNF44 SMOC1 UBTD1 GNG5 SLC9A2 CAPZA1 ST3GAL4 EPHA2 ZBTB26 ZNF93 HSDL1 SLC37A3 RRAGD ZNF695 CDR2L MAP2K5 SDC4 FAM168B CSNK1E BIRC2 AKR1C2 TMEM9B ITGB5 FLYWCH2 FTL ZNF32 GSTM4 PPP6R2 PPP2R5B SYNPR RNASE2 ZNF771 ZNF266 MLLT1 FAP CDK8 ZNF708 DAAM1 ZNF736 ZFAND2B GSK3B GNB3 SLC35A3 ZNF584 NME3 KIF3C MBOAT2 NAB2 PDE8A ORAI3 ERGIC3 ARG2 ATP9B IFIT2 IRF2BPL ZXDC HDAC2 ZNF521 ATG4D RAB35 PPM1A EZH2 GDI1 ACADS SNX9 ZNF83 YWHAH ARL4C ELF4 DEGS1 ANXA7 TIMP3 EHD2 PIK3R2 GNG4 RBMS2 WNT3 HMGCL ZNF3 SH3BGRL CAMK2N1 RNF34 SP2 RAP2B TOR1AIP2 ASF1B ATXN3L TRIM7 USP33 ARHGEF5 SLC25A22 ME2 STK17B PCGF3 TGFB1I1 ZNF264 ANXA3 DYNLT1 ZMYM6 LYPLA2 IFITM3 TANC1 JOSD2 ZNF577 METTL8 GNB2 ZNF383 APOBEC3F ZSCAN21 ARSG RLN1 ACAD11 APOBEC3C ZKSCAN4 STX2 TMEM50B ELK4 TBC1D8 PBX3 CREB1 RBP1 ANP32B UCHL3 TPM3 DIPK1B ZNF426 ZNF322 ALG10B COL5A2 RRAS PTGR2 TRIM5 SPRED1 PTPRU CHRNB3 RSBN1L UTY ZNF718 ZNF430 SBF2 TAP2 RGL3 GLB1L2 ZNF26 EPHB4 TMBIM1 FZD3 PRDX4 CDKL1 ABTB3 TSC22D3 KRT15 KATNA1 DENND4B FAM117B STARD3NL ZNF551 PLIN3 PRR5L AGAP3 CCDC85C CMTM6 NME4 CLDN4 TACSTD2 AP1S3 QSOX2 ZNF431 ZNF514 ZNF789 SNX2 SLC27A4 ZNF614 APOL2 PPIC ANKRD44 PZP DSTN MMP17 CPLX1 ING2 SPIN4 ZNF260 MYO1E BEX1 ZNF250 COX7A2L SEPTIN8 ST3GAL2 SLC35D2 WIPF2 ZSCAN2 SNTB2 ZNF286A ZSCAN32 SKIL MYL9 APOBEC3G HIPK3 HYAL3 HECW1 IDH2 TST SERPINE2 GADD45B ZNF45 ARL4D CYBRD1 PIK3R3 ZNF354B FERMT3 UBE2E3 KIF13A WBP1L ZNF669 STX7 HTN1 MAP2K7 FOXJ3 CRTC3 PTP4A2 NSG1 ZFP30 VDAC3 MAPK3 MT1X CSNK1G2 ZNF500 ZNF493 TNIK PHC2 TP63 ARSD HSD17B11 MAP1LC3B GORASP2 TUSC3 WIPI2 AP3S2 BCL7C ZNF224 RNF144A TIPE1 DUSP5 ZNF525 CHD8 S100A9 YWHAQ NFIX ELK3 CDKN2D SPRY2 ZNF738 B3GNT9 HES4 SLC2A8 ARL1 ZNF714 ZSCAN16 ZNF586 BTG2 STMN3 DNAH3 AADACL2 COL1A2 ZNF880 HSPB8 ZNF550 AADACL4 SLC29A3 ZNF623 TGFB2 ZNF775 ZNF343 IGFBP3 GSN PPARD VPS4A GPR108 HSBP1L1 DHX58 KRT17 GALNT2 PLAAT3 DNAJA4 MFNG C1RL MALL DSCAM ZNF778 FOXK2 BCL7B ACADM CALML4 BICD2 ZSCAN25 S100P SIK3 RTP1 AP1S2 ZNF684 ZMIZ2 HADHB INSIG2 IFIT5 ZNF589 ZNF91 ISOC2 E2F3 PCGF5 STX4 ZNF621 ZNF184 ZNF24 DNASE1L1 AK3 PCGF2 SLC25A25 CACNA2D3 ACAT2 HIVEP3 MAP3K6 ETV5 TPD52L1 HSPB1 ID3 GPRC5C MTARC2 ZNF397 SFXN5 MEF2D SLC25A37 CEP170B KCNJ15 ZNF700 S100A4 GNG12 GALNT10 ARMCX2 TRPC4 SERPINB6 PABPC4 ZNF37A ZSCAN9 USP28 ZKSCAN8 DTX4 ARL8B MINK1 CERS6 MMP14 APBB3 CEBPD IFI27L2 CETN2 PDHX S100A11 ZC3H7B PSIP1 ZNF175 RHOBTB1 TRIM22 SPPL2B ZNF140 FUT1 ZSCAN31 ZNF773 ZNF35 ARFGEF2 GSTO2 GALNT12 ANP32E PMP22 SORCS1 REEP4 PACS2 PDP2 CD9 MYBL1 KHDRBS3 LMBR1L TSPAN3 ZNF517 LHX3 IFI27L1 ZNF133 PDHB MOB3C ELOVL7 CHIC1 SNCG RHOU ANKRD52 SPIN3 C1S ZNF124 TCEAL4 SP110 PPP2R5E DYRK1A ZNF23 NXPH1 STAM PPP2R5C TRIM54 ZNF28 RAB21 MMP2 RAB32 ZNF337 ZNF248 OAZ2 ZNF605 RHCE E2F6 ZNF678 ZNF449 NQO2 BNIP3L PPP3R1 ZNF594 APLP2 ZNF320 ZNF510 ZNF559 GBP3 ZNF587B CBR3 ZNF461 ZNF506 NET1 ZNF780B ZNF180 TCF15 RNF2 ARL6 KCNS2 IGFBP6 HOXB3 LITAF ECHS1 FRS3 TNRC6B NUAK2 ZNF703 EMP2 ANTXR2 ABHD14B ZNF263 CRELD2 CNOT7 FGFR3 LRP6 GNG2 ORMDL3 RGS5 EFNB1 SERTAD3 CNOT8 STS RAB4B S100A10 IGFBP5 ZNF267 MZT2B TRIM38 FZD7 MTNR1A ZDHHC17 LPCAT4 KRT18 KLHL9 SPIRE2 ZNF675 SAR1B CASP6 TGIF2LX SCML2 PITPNB LRP3 ABHD16B TRIM68 SLC41A2 GALNT4 ZNF530 SCAMP3 TUBB6 ENOX1 SIPA1L1 RAB43 PHOX2A CASP4 TAS2R39 HOXB5 SAP30L
